Paper: PMC13674433
Source: Rummagene, which extracts columns of genes from supplementary tables. Genes are given as human symbols even where the study used another organism, and not in the table's order.

Column: IMO2-3-e70078-s002.xlsx-Table_S3-Table_S3_The_primer_sequences_and_lengths_of_the_target_genes_used_for_jejunal_mucosa_and_organoids
Genes (36): ACAA2, ACADL, ACADM, ACOX1, AGPAT3, AGPAT4, APOA1, APOA4, ARSA, CD36, CPT1A, CYP4F8, DECR1, DGAT2, ENPP7, FAAH, FABP4, GGT1, GGT5, NAAA, NAPEPLD, PDK4, PHOSPHO1, PLA2G2A, PLA2G3, PLPP2, PNPLA6, SCARB1, SLC1A1, SLC27A4, SLC2A2, SLC5A1, SLC6A19, SLC7A1, SMPD1, TM7SF2
